Paper: PMC3152898
Source: Rummagene, which extracts columns of genes from supplementary tables. Genes are given as human symbols even where the study used another organism, and not in the table's order.

Column: 1755-8794-4-60.nxml--Known_genes_contained_within_amplicons
Caption: a window size of 20, we identified multiple subchromosomal regions of amplification (fold change ≥**3**)  Amplicons on chromosome 7 detected by digital karyotyping--PFTK1CDK6CASD1SGCEDYNC1I1SLC25A13SHFM1ZCWPW1, MEPCEFBXO24, PCOLCEMOSPD3, TFR2, ACTL6B, GNB2, GIGYF1, POP7, EPOMUC12EMID2CUX1METCAPZA2, ST7, ST7OT1, ST7OT4ST7, ST7OT3ASZ1CFTRCTTNBP2ANKRD7DPP6
Genes (15): ANKRD7, ASZ1, CASD1, CDK14, CDK6, CFTR, COL26A1, CTTNBP2, CUX1, DPP6, DYNC1I1, MET, MUC12, SGCE, SLC25A13
